Source: Rummagene, which extracts columns of genes from supplementary tables. Genes are given as human symbols even where the study used another organism, and not in the table's order.

Genes (91): RBM45, NFE2L2, TGFBR1, IDH2, KEAP1, CDKN2A, MAX, PRKCG, BTRC, FHIT, FGFR1, VHL, FCGR2B, TP53, PAK4, ALK, MET, ERCC5, CAMK4, RAF1, PDGFRB, CYB5R4, MDM2, CASP2, UHMK1, OR2L13, RB1, POT1, BRAF, NPM1, TPK1, RAC1, STK11, SPOP, RHOA, HIF1A, IRAK3, CDKN1A, MAP2K1, LAMP1, FGFR3, DAXX, PINK1, AURKC, NRAS, EPHB1, MAP3K20, NEK8, EGFR, KRAS, PPP3R2, HOXD10, SMAD4, RASA3, NEK9, CD44, CTNNB1, TAL2, FURIN, PGAP3, PRKACB, MYC, ARAF, RET, AKT1, IDH1, CXCR4, PIK3CA, U2AF1, HRAS, XPO1, FNTA, RIT1, AURKB, PIK3CB, BMPR1B, MYO3B, CHRNB4, MOS, DRD2, CCND1, MINK1, ACVR2A, ETV6, ERBB3, PIK3R4, FBXW7, RBM10, ERBB2, EDNRB, PTEN
Column: ccr-22-1914_supplementary_data_3_suppds3.xlsx-Supplementary_Data_3-Unnamed_1
Caption: Supplementary Data 3: Annotation of Databases used to classify variants  Click here for additional data file

Genes (27): LRRK2, TRIM22, IBTK, NBPF10, PALLD, TAS2R19, SIRT1, USP17L22, FKBP2, MYH3, SYNE2, ZFYVE26, BRINP2, MT-ATP6, GOLGA6L2, SDK1, ARHGEF35, GTF3C5, MGAT4A, TOR1B, NBPF9, DSG2, CLPTM1, ATM, ADAM8, STK38, CADM4
Column: ccr-22-1914_supplementary_data_1_suppds1.xlsx-Supplementary_Data_1-Supplementary_Data_1_Missense_mutations_in_BEAS-2B_cell_line
Caption: Supplementary Data 1: Missense mutations in BEAS-2B cell line  Click here for additional data file

Genes (92): RHOA, ERCC5, ARAF, NFE2L2, PRKCG, CDKN1A, DAXX, RET, CAMK4, POT1, KRAS, XPO1, ERBB3, BMPR1B, PDGFRB, ACVR2A, PINK1, RBM10, IDH1, CASP2, PPP3R2, EGFR, AKT1, CCND1, HOXD10, STK11, TPK1, FURIN, ERBB2, NRAS, MYC, EDNRB, CDKN2A, CD44, HIF1A, RIT1, MYO3B, RBM45, SMAD4, PAK4, RB1, AURKB, TAL2, PGAP3, PIK3CA, CXCR4, CTNNB1, MINK1, MET, TP53BP1, VHL, PIK3CB, MOS, RAF1, BRAF, UHMK1, OR2L13, PTEN, MDM2, PRKACB, RAC1, IDH2, PIK3R4, FHIT, FNTA, MAP3K20, MAP2K1, LAMP1, FGFR1, ETV6, NEK8, FGFR3, IRAK3, NPM1, NEK9, MAX, HRAS, AURKC, ALK, CHRNB4, KEAP1, TP53, TGFBR1, EPHB1, FCGR2B, U2AF1, RASA3, DRD2, SPOP, BTRC, FBXW7, CYB5R4
Column: ccr-22-1914_supplementary_data_2_suppds2.xlsx-Supplementary_Data_2-Supplementary_Data_2_Alleles_profiled_and_radiation_sensitivity_data
Caption: Supplementary Data 2: Alleles profiled and radiation sensitivity data  Click here for additional data file

Paper: PMC9751780
